Paper: PMC4411784
Source: Rummagene, which extracts columns of genes from supplementary tables. Genes are given as human symbols even where the study used another organism, and not in the table's order.

Column: 12881_2014_Article_113.nxml--Unnamed_1
Caption: =0.09 [8] and HR ≥ 1.5 (or ≤0.67) for more common variants (MAF = 0.**4**)  Relative risk A of lymphoma-specific death and lymphoma progression for selected SNPs previously associated with any follicular lymphoma outcome in at least one previous studyGeneCD46CD55CFHCFHR5FCGR2AMTHFRSELEIL1RNFTHFDIL2IL8C9IL12BC6orf15IFNGR1GGHGALNT12IL4RMIF
Genes (25): CD46 CFHR1 SELE IL1RN MTHFR CD55 GALNT12 IRF2 BMP7 IL2 C9 CCR2 IFNGR1 IL12B MIF C6orf15 CXCL8 FCGR3A CXCR5 CFHR5 IL4R GGH CFH ALDH1L1 FCGR2A
